Paper: PMC7589246
Gene lists read by software from the paper's tables and supplementary files (Rummagene). Names were converted to human gene symbols, whatever the organism studied; row order is not kept.

Column: DME-37-1879-s001.docx-0-Gene; DME-37-1879-s001.docx-1-Gene
Caption: about the selected SNPs and the representative sources of literature are summarized in Table **S1**  Table S1 Information and representative literature sources for the 24 selected SNPs. Table S2 Sequences of primers and probes for genotyping of the 24 SNPs. Table S3 Minor allele frequencies and Hardy–Weinberg equilibrium test of the 24 SNPs. Table S4 Comparisons of renal related traits between different genotypes of ELMO1 rs10951509. Table S5 Comparisons of renal related traits between different genotypes of ELMO1 rs1345365. Figure S1 Pairwise linkage disequilibrium plot between SNPs (rs741301, rs1345365 and rs10951509) in gene ELMO1  Click here for additional data file
Genes (15): PPARG, KCNQ1, ADIPOQ, MYH9, ACACB, AKR1B1, CUBN, EPO, MTHFR, GSTK1, CNDP1, APOE, SLC12A3, CNDP2, ELMO1
